Paper: PMC9940400
Gene lists read by software from the paper's tables and supplementary files (Rummagene). Names were converted to human gene symbols, whatever the organism studied; row order is not kept.

Column: 12920_2023_Article_1459.nxml--Genes
Caption: to normal samples, abnormal expression levels of DDRGs were observed in ESCC samples (Table **2**)  The differentially expressed DDRGs in normal and ESCC samplesMEIOBMMS22LNABP1NEIL1NEIL3NHEJ1NINLNUDT1PARP4PCNAPLK1POLD4POLE2POLIPOLKPOLNPPM1DPPP2R2APPP2R5APRKDCPTTG1RAD51AP1RAD54BRAD54LRAD9ARECQL4REV1RFC3RFC4RFC5RNASEH2ARNF168RNF8RPA3RUVBL1SETD2SETMARSIRT1SLC30A9SMARCA2SP1SPP1STAT1TAOK3TERF2IPTICRRTNP1TONSLTOP2ATOPBP1TREX1TREX2TRIP13UBE2BUBE2D3UBE2TUHRF1UIMC1USP47USP7UVRAGUVSSAWDR48WEE1WWP1XPCZNF350
Genes (5): ERCC5, POLK, PPP2R2A, TNP1, ZNF350

Column: 12920_2023_Article_1459.nxml--Gene
Genes (68): AGGF1, ATMIN, ATXN3, BARD1, BLM, BRCA1, BRCA2, BRCC3, BRIP1, BTG2, BUB1, CCNA1, CCNA2, CCNB1, CCR5, CDC25A, CDC25B, CDC25C, CDC45, CDH13, CDK1, CDK4, CDK7, CHAF1A, CHAF1B, CHEK1, CIB1, CLSPN, CRY1, CRY2, CUL4B, CYP1A1, DBF4, DCLRE1C, DNA2, DTL, DUSP1, DUSP3, E2F1, ERBB2, ERCC5, ESCO2, ESR1, EXO1, EYA2, EYA3, EYA4, FANCA, FANCB, FANCI, FEN1, FGF10, FHIT, FIGN, FOS, FOXM1, GADD45G, GEN1, GTSE1, H2AX, HELQ, IFI16, IGF1, INO80D, IRS1, JUN, KAT5, KPNA2

Column: 12920_2023_Article_1459.nxml--Gene_1
Genes (67): MEIOB, MMS22L, NABP1, NEIL1, NEIL3, NHEJ1, NINL, NUDT1, PARP4, PCNA, PLK1, POLD4, POLE2, POLI, POLK, POLN, PPM1D, PPP2R2A, PPP2R5A, PRKDC, PTTG1, RAD51AP1, RAD54B, RAD54L, RAD9A, RECQL4, REV1, RFC3, RFC4, RFC5, RNASEH2A, RNF168, RNF8, RPA3, RUVBL1, SETD2, SETMAR, SIRT1, SLC30A9, SMARCA2, SP1, SPP1, STAT1, TAOK3, TERF2IP, TICRR, TNP1, TONSL, TOP2A, TOPBP1, TREX1, TREX2, TRIP13, UBE2B, UBE2D3, UBE2T, UHRF1, UIMC1, USP47, USP7, UVRAG, UVSSA, WDR48, WEE1, WWP1, XPC, ZNF350
